Gene lists read by software from the paper's tables and supplementary files (Rummagene). Names were converted to human gene symbols, whatever the organism studied; row order is not kept.

Genes (7): DCTN1, ERBB4, NEFH, NEK1, OPTN, SOD1, TAF15
Column: ad-10-6-1199.nxml--Gene
Caption: study, we subjected each DNA sample to next generation sequencing (NGS). An average of 9**3**  The novel variants of ALS-related genes identified in this studySOD1OPTNERBB4DCTN1NEFHNEK1TAF15

Paper: PMC6844596
